Paper: PMC5926807
Gene lists read by software from the paper's tables and supplementary files (Rummagene). Names were converted to human gene symbols, whatever the organism studied; row order is not kept.

Column: v1.xml-Table_2-Gene
Genes (7): CYP2C9, HLA-B, CYP2C19, CYP2D6, ADRB1, SLCO1B1, VKORC1
